Paper: PMC9631489
Gene lists read by software from the paper's tables and supplementary files (Rummagene). Names were converted to human gene symbols, whatever the organism studied; row order is not kept.

Column: DataSheet_1.docx-2-Target_gene
Caption: of each sample at 0 dpi. The primers used for qPCR are shown in **Supplementary Table 3**  Click here for additional data file
Genes (6): P2RY13 CXCL10 LRP1 MTDH KLRD1 CD2

Column: DataSheet_1.docx-3-GENE
Caption: of each sample at 0 dpi. The primers used for qPCR are shown in **Supplementary Table 3**  Click here for additional data file
Genes (14): CDKN2B PRPF3 SHTN1 MTO1 KLF15 CENPQ RAB27B TAC1 SAMD4A LMNA KIF7 SMAD6 CRISP3 ST18
